Gene lists read by software from the paper's tables and supplementary files (Rummagene). Names were converted to human gene symbols, whatever the organism studied; row order is not kept.

Genes (106): WNK2, APBA2, CD40, GAS7, GPR153, ZNF521, TSHZ1, GRIK4, USP3, NCK2, CIZ1, ARC, TNFRSF1B, CLIP2, SH3BP4, GSE1, ST8SIA5, TRPM8, FAM222A, ATOH8, DSCAML1, KCNJ4, GAB2, MAPKAPK2, PTN, STX1A, ATP2B4, TSPAN9, MYL9, SPEG, PKNOX2, NFATC1, KLF2, MN1, EFNA2, GRID1, NKD1, MTSS1, LRRN2, KLHL25, AGAP1, FAM107B, LINGO1, TSPAN3, STOML1, JAKMIP3, DAB2IP, MGLL, SORCS2, NAV1, OPCML, LRP8, SEMA4D, CNIH3, SMAD7, TRIM67, MEF2A, FLRT1, RTN4RL1, SMIM45, COBL, OLIG2, STK32B, BCL7A, GRIK3, PDE9A, IPO9, GLIS2, PPP2R2C, TGM2, SMAD2, CYRIA, PREX1, CDH13, VSTM4, ANGPTL2, SULF2, TCF7L2, SASH1, RGS3, CABLES1, DNMT3A, SEZ6L, TUT7, SEMA5B, LRRTM2, DIPK1C, BCL11B, MEGF11, TMEM132E, NRXN2, OAF, ADCY1, XYLT1, EPB41L1, TIAM1, IGF2BP3, SNRPB2, CELF2, ZBTB7C, LMO1, PLEKHA6, RAP1GAP, QSOX2, YPEL2, KCNJ12
Column: 13072_2022_447_MOESM2_ESM.xlsx-Table_S4A-Unnamed_2
Caption: to oncogenesis in many tumor types, including DIPG, and we have previously demonstrated that H3.3K**2**  Additional file 2: Table S4. A. Super-enhancers with open-chromatin and increased gene expression in parental DIPG lines (3ʹ Tag-seq data produced by Chen et al. [19] and super-enhancer data produced by Nagaraja et al. [27]). B. Super-enhancers with open-chromatin and increased gene expression in isogenic wild-type lines (3ʹ Tag-seq data produced by Chen et al. [19] and super-enhancer data produced by Nagaraja et al. [27])

Genes (242): OTULINL, RUNX1T1, MRPL23, KIAA2013, C5, SIRT4, IRF2BP2, TOX, TUBB2B, RGS3, AMER3, ITPRID2, EEIG1, TRAPPC9, NR4A2, ITPKB, NFE2L2, EYA1, CCDC85C, TTYH3, PJA2, CTDSP2, ATG101, PBX1, SLC7A5, PRRC2B, GIGYF1, LDLR, TMEM38B, ZNF608, CD9, CSPG4, PROX1, GPC6, GSE1, ARFGAP3, CCNL1, CD40, LGALS3, FOXJ2, NES, NRSN1, XPO1, FTO, TEX44, NDE1, MICAL2, IFT140, DCAF4L2, GLI3, LDLRAD3, PCDH7, LRP5, SCG2, NUDT2, VXN, KNOP1, NFIX, MAD1L1, PCMTD1, MTA2, RNF168, TMTC2, SYNE3, STK32B, PLCH1, MPZL1, RETREG1, DAB2IP, PMP2, IYD, ZNF219, FAT3, FSCN1, PBX3, PHLDA1, FAM222B, METRN, FCRLB, BCOR, CFAP126, SHC3, CDKN2C, CUEDC1, MARCKSL1, EPHA3, SYPL1, RASSF10, SBNO2, FYN, ZNF775, SRSF5, FANCC, FAM222A, SASH1, MMP17, IGF2BP3, COL9A2, KLF4, KLF13, SOX2, PIK3C2B, CXorf66, COBL, CCND1, FZD9, TOB2, RERE, FXYD6-FXYD2, PGPEP1L, TNRC18, TFAP4, LMNA, SH2D4A, MAGEF1, SPATS2L, MAML2, FMNL3, DUSP6, PTCH1, RNF207, LRRC8D, FRYL, SCARB1, RASA3, KLHDC8A, HUWE1, ARHGEF2, VAV2, ERF, ARID1A, RNF38, AHNAK, SOX1, CDH2, TUBA1A, CELSR1, MEGF9, BARX2, ACVR1, ADGRL1, LRP6, POU3F2, TRAF3IP2, PTPA, BAIAP2, BNIP3L, CNIH3, APP, PUF60, ADGRG1, ETV5, MADCAM1, ELOVL6, CADM1, FADS1, TRA2B, SLC25A51, PRRX1, SLC44A1, UBE2E2, CHRM3, DNAAF2, TLE3, RAI1, ATP2B2, EPHA4, PTPRJ, VEZF1, CAMK2D, BCL9L, BCL6, NEUROD1, KLF2, ZMYND8, WLS, HDAC5, IFFO2, TRMT61A, NOTCH1, BMP7, RTN4, CXXC5, DHX15, LRATD2, TTLL4, GBX2, GSK3B, MTSS2, DUSP16, CORO2B, PYGL, LAG3, DUSP7, KCNJ10, TAF1B, LARGE1, PPFIBP2, TSHZ1, C11orf58, SOX13, CROCC, SLC35D2, CCDC33, LSAMP, ADAMTS1, KLF6, PDE4DIP, PICK1, SOX4, PPFIBP1, SCFD2, SLC25A13, DNAJB12, STK40, TEAD1, RUSC2, TLK1, TRIB2, KRAS, C6orf62, ACVR2A, RND3, MTMR2, PCDHGC5, RC3H2, AOPEP, BAZ1A, FOXK1, SLX4IP, PTPRZ1, FOXB1, IER2, BDH1, FGFBP3, GAB2, CELF2, FNDC3B, ZNF703, AZIN1, ETV1, POLDIP3
Column: 13072_2022_447_MOESM2_ESM.xlsx-Table_S4A-Unnamed_6

Genes (94): POU3F2, SOX4, PTPRZ1, RNF207, SOX13, NEUROD1, LRRC8D, DHX15, PUF60, CDKN2C, C6orf62, FADS1, CELF2, MARCKSL1, RERE, KCNJ10, RNF168, KLHDC8A, MAML2, FANCC, PHLDA1, DAB2IP, PROX1, BDH1, HDAC5, FGFBP3, TTLL4, EYA1, PIK3C2B, TUBB2B, PJA2, SCFD2, EEIG1, CSPG4, POLDIP3, TMEM38B, DUSP16, MMP17, ZNF219, LDLRAD3, ATG101, SASH1, IER2, TRIB2, FCRLB, KNOP1, NUDT2, PTCH1, FOXJ2, PBX3, FAM222A, OTULINL, ADGRL1, VXN, MTSS2, TSHZ1, PMP2, NR4A2, BMP7, ACVR2A, EPHA4, PCDH7, NOTCH1, PPFIBP2, PDE4DIP, SHC3, TOX, PBX1, TLE3, ADGRG1, EPHA3, MAGEF1, RNF38, ARHGEF2, TFAP4, ATP2B2, LSAMP, METRN, STK32B, ETV1, FZD9, SOX2, RETREG1, NDE1, COBL, FAT3, RUNX1T1, SCG2, STK40, CHRM3, C5, ITPKB, GAB2, SOX1
Column: 13072_2022_447_MOESM2_ESM.xlsx-Table_S4A-Unnamed_8

Genes (8): GAB2, TSHZ1, DAB2IP, STK32B, FAM222A, CELF2, SASH1, COBL
Column: 13072_2022_447_MOESM2_ESM.xlsx-Table_S4A-Unnamed_12

Genes (48): MSI2, MAGEF1, PCDH10, CTBP2, NACC2, MBP, NDRG1, ST3GAL1, PSD3, CDH5, ECE1, CCND3, LIMD1, SH3PXD2B, GNA12, PPFIBP1, ME3, NCOR2, TRIM2, KIRREL1, CLU, SOX2, RNF144B, PEDS1, ADAM12, ZNF217, SOD3, TNK2, PHLDA1, LDLRAD3, SOCS3, ACTN4, B4GALT5, TRDMT1, VAPA, VAMP3, TLE5, VGLL4, LRIG1, CBR1, SLC6A6, MYH9, CUEDC1, MACF1, DIRAS3, RCAN1, LAMC1, RAB31
Column: 13072_2022_447_MOESM2_ESM.xlsx-Table_S4B-Unnamed_2

Paper: PMC9121554
